Source: Rummagene, which extracts columns of genes from supplementary tables. Genes are given as human symbols even where the study used another organism, and not in the table's order.

Genes (2197): AAGAB AAK1 ABCA5 ABCA6 ABCA8 ABCC5 ABCE1 ABHD11 ABI3BP ABRACL ACACB ACADL ACADM ACADSB ACADVL ACAP3 ACAT1 ACBD4 ACCS ACLY ACO2 ACOT7 ACP1 ACSL4 ACTG2 ACTL6A ACTL6B ACTR1B ACTR2 ACTR3 ACYP1 ACYP2 ADAM10 ADAM12 ADAM17 ADAM33 ADAM8 ADAMTS13 ADAMTS14 ADAMTS8 ADAMTSL1 ADAMTSL3 ADAR ADARB1 ADCY2 ADCY5 ADH1B ADH7 ADNP ADRA1A ADRM1 AEN AFF3 AGAP4 AGER AGL AGPAT2 AGPS AGRN AGTRAP AHCY AHCYL1 AHNAK AIMP2 AJUBA AK5 AKAP6 AKAP7 AKIRIN2 AKR1C1 AKT3 ALAD ALDH2 ALDH6A1 ALG2 ALYREF ANAPC16 ANGPT1 ANGPT2 ANGPTL1 ANGPTL3 ANK2 ANKRD12 ANKRD29 ANKRD35 ANKRD65 ANKS1B ANLN ANP32E ANXA2 ANXA4 ANXA9 AOC3 AP1AR AP1S1 AP1S3 AP2S1 APBB1 APC2 APH1A APLP1 APOBEC3B APOC1 AQP4 AR ARB2A ARHGAP10 ARHGAP20 ARHGAP24 ARHGAP33 ARHGAP39 ARHGAP6 ARHGEF26 ARHGEF37 ARL10 ARL11 ARL4C ARL5B ARL6IP6 ARMC12 ARMCX1 ARPC3 ARPC5 ARRB1 ARRDC4 ASAH2 ASAP3 ASB11 ASB16 ASB2 ASB8 ASCC3 ASCL4 ASF1B ASPA ASPM ASS1 ASTN1 ASTN2 ASXL3 ATAD2 ATAD3A ATAD5 ATF4 ATG3 ATIC ATOH8 ATOSA ATP11A ATP13A2 ATP13A3 ATP1A2 ATP1B3 ATP2B2 ATP4A ATP4B ATP6AP1 ATP6AP2 ATP6V1B2 ATP8A2 ATP8B2 ATP9B ATPAF1 ATR ATRNL1 AUH AURKA AURKB AVL9 AZIN1 B3GALT6 B3GAT1 B3GNT2 B4GALT5 BAG4 BAIAP3 BAMBI BANF1 BARD1 BARX1 BAZ1A BAZ2B BBC3 BBS2 BCAP31 BCAS3 BCL2 BCL2A1 BCL2L12 BDH2 BEND5 BEX4 BFAR BGN BHMT2 BID BIK BIRC5 BLM BLOC1S2 BLTP1 BLTP2 BMAL2 BMP1 BMP3 BMP5 BMPER BMPR1B BMS1 BNIP3 BOP1 BPNT2 BRAT1 BRCA1 BRCA2 BRCC3 BRD1 BRIX1 BROX BRWD1 BTBD16 BTBD3 BTD BTG2 BUB1 BUB1B BUB3 BYSL BZW1 BZW2 C16orf89 C19orf53 C1GALT1 C1GALT1C1 C1QBP C1QC C1QTNF7 C22orf39 C3orf18 C4orf46 C5 C8orf33 CA11 CABP1 CACHD1 CACYBP CAD CADM2 CADM3 CALCOCO1 CALR CALY CAMK2B CAMTA2 CAP1 CAPG CAPN1 CAPN7 CAPRIN1 CAPZA3 CARD14 CARHSP1 CARM1 CASP2 CASQ2 CASZ1 CAT CBFB CBX2 CBX3 CCAR1 CCBE1 CCDC106 CCDC110 CCDC136 CCDC137 CCDC14 CCDC146 CCDC149 CCDC150 CCDC159 CCDC18 CCDC25 CCDC34 CCDC51 CCDC69 CCDC89 CCKBR CCL20 CCL3 CCNA2 CCNB1 CCNB2 CCNE1 CCNF CCNJL CCT2 CCT3 CCT4 CCT5 CCT6A CCT7 CCT8 CD276 CDA CDC123 CDC20 CDC25A CDC25B CDC25C CDC42BPA CDC45 CDC6 CDC7 CDCA2 CDCA3 CDCA4 CDCA5 CDCA7 CDCA8 CDCP1 CDH19 CDH2 CDH3 CDK1 CDK12 CDK4 CDK7 CDKN3 CDT1 CEACAM6 CEACAM7 CEBPB CENPA CENPE CENPF CENPH CENPI CENPK CENPL CENPN CENPO CENPQ CENPW CEP41 CEP55 CEP68 CEP72 CEP76 CEP78 CEP85L CFL2 CGNL1 CHAF1B CHCHD2 CHD9 CHEK1 CHI3L1 CHORDC1 CHPF CHRAC1 CHRNA1 CHST9 CHTOP CIRBP CITED2 CKAP2 CKAP2L CKAP5 CKB CKM CKMT2 CKS1B CKS2 CLDN1 CLDN17 CLDN3 CLDN4 CLDN7 CLEC9A CLIC1 CLNS1A CLP1 CLPTM1 CLSPN CLTC CLU CLUL1 CMTM5 CNGA3 CNIH4 CNKSR2 CNN1 CNN2 CNTD1 CNTFR CNTN1 CNTN3 CNTN4 COG1 COL10A1 COL11A1 COL18A1 COL1A1 COL1A2 COL23A1 COL2A1 COL3A1 COL4A5 COL4A6 COL5A2 COL7A1 COMMD10 COMMD5 COPA COPB2 COQ6 COX4I1 CPA2 CPEB2 CPEB3 CPEB4 CPED1 CPNE3 CPNE4 CPOX CPQ CPSF2 CPSF3 CPXM1 CRABP2 CRADD CRBN CREBBP CREBL2 CRTC1 CRY2 CRYZL1 CSAD CSE1L CSRP2 CST1 CSTF2 CSTF3 CTDSP1 CTHRC1 CTIF CTNNB1 CTNND2 CTSA CTSB CTSC CTSF CTSZ CUX2 CWF19L2 CXCL1 CXCL10 CXCL12 CXCL16 CXCL3 CXCL6 CXCL9 CYB5R1 CYB5R2 CYBRD1 CYFIP2 CYP27B1 CYP2U1 CYP4V2 CYRIB DAAM2 DAGLB DAP3 DARS2 DAZAP1 DBF4 DBT DCAF12 DCAF12L1 DCAF13 DCAF5 DCBLD1 DCHS2 DCLK1 DCLRE1A DCLRE1B DCTN2 DCUN1D5 DDHD2 DDOST DDX17 DDX21 DDX31 DDX49 DEK DENND2A DENR DEPDC1 DEPDC1B DEPTOR DES DGKD DGKG DGKH DHCR7 DHFR DHX15 DHX34 DHX8 DHX9 DIAPH3 DIP2B DIS3 DISP1 DIXDC1 DLG2 DLGAP5 DMGDH DMXL1 DNA2 DNAAF9 DNAJC18 DNAJC2 DNAJC27 DNAJC28 DNAJC4 DNAJC9 DNMT1 DNTTIP1 DORIP1 DPEP3 DPH2 DPM1 DPP10 DPP3 DPP6 DPY19L1 DRAM1 DRD5 DSCC1 DSEL DSG3 DSN1 DTL DTNA DTX3L DTYMK DUS4L DUSP12 DUSP19 DUSP26 DYNC2I1 DYNC2I2 DYNLRB2 DYRK1A E2F1 E2F3 E2F5 E2F6 EBNA1BP2 EBP EBPL ECHDC2 ECT2 EEF2K EEIG2 EFCAB11 EFCAB6 EFNA1 EFNA4 EFNB1 EFS EFTUD2 EHD4 EHF EIF2AK1 EIF2B2 EIF2S2 EIF3B EIF3M EIF4A3 EIF4EBP1 EIF4G1 EIF6 ELK1 ELL2 EMC1 EMC8 EMG1 ENC1 ENO1 ENOPH1 ENTPD6 EPC1 EPHA5 EPHA6 EPHB2 EPM2A EPM2AIP1 EPOR EPS15 EPS15L1 ERAL1 ERBB4 ERC1 ERCC6L ERH ERI1 ESF1 ESM1 ESPL1 ESRP1 ESRRG ETFDH ETV4 EVI5 EVPL EXD3 EXO1 EXOC6B EXOSC2 EXOSC5 EZH2 F10 F2R FABP3 FADD FAF2 FAIM2 FAM114A2 FAM117A FAM135B FAM13B FAM149A FAM174A FAM185A FAM199X FAM219B FAM228B FAM81A FAM91A1 FANCA FANCB FANCC FANCG FANCI FANCL FANCM FAP FARSA FAT1 FBL FBP2 FBXL18 FBXO22 FBXO28 FBXO45 FBXO5 FBXW4 FBXW9 FCER1A FCER1G FCGR2A FCGR3A FERMT1 FGA FGF10 FGF13 FGF14 FGF2 FGFR4 FHIT FHL1 FIG4 FIGN FIGNL1 FIRRM FJX1 FKBP1A FLYWCH1 FNBP1 FNDC5 FOXC1 FOXD2 FOXD3 FOXF1 FOXF2 FOXM1 FOXN2 FOXN3 FPGS FPR3 FREM2 FRMD1 FRRS1L FRY FSAF1 FTCD FTL FTO FTSJ1 FURIN FUT9 FXYD5 FXYD6 FYCO1 FYRD1 G3BP1 G6PD GAB1 GABARAPL1 GABPB1 GAD1 GAL3ST4 GAMT GANAB GAPDH GAR1 GARNL3 GART GATA1 GATAD2A GBA1 GCNT2 GCNT4 GDF15 GDI2 GDPD5 GFRA1 GFRA2 GFRA3 GGCT GGH GGT7 GHR GHRL GIGYF2 GINS1 GINS2 GINS3 GINS4 GJB3 GK GKAP1 GLA GLB1 GLRX2 GLRX3 GLUL GM2A GMCL1 GMPS GNAI3 GNAO1 GNAZ GNG7 GNL2 GNMT GNPDA1 GORASP2 GPATCH4 GPD1L GPI GPLD1 GPM6A GPR107 GPR119 GPR155 GPR180 GPR20 GPR27 GPRC5A GPSM2 GPX1 GPX8 GRB7 GREM2 GRIA3 GRIA4 GRIK3 GRIN2A GRIN2D GRINA GRIP2 GRK4 GRK5 GRN GRPEL2 GSDMA GSK3B GSN GSTA3 GSTA4 GSTCD GSTM3 GSTM5 GSTP1 GTF2H3 GTF2IRD2 GTF3C4 GTF3C5 GTPBP4 GTSE1 HADH HADHB HAGH HAGHL HAPLN3 HAUS2 HAUS8 HAVCR2 HCFC2 HDAC1 HDC HDGF HEATR1 HECTD2 HELLS HELQ HEMK2 HENMT1 HERC1 HERC3 HEXB HFM1 HGSNAT HIF3A HJURP HLF HMBS HMGB2 HMGB3 HMGCLL1 HMMR HNRNPF HNRNPM HOXA1 HOXA10 HOXA11 HOXA13 HOXB13 HOXB7 HOXB9 HOXC11 HOXC6 HOXC8 HOXC9 HPGDS HPR HPRT1 HPS3 HPSE HSCB HSD17B10 HSD3B1 HSF4 HSP90AA1 HSP90AB1 HSPA14 HSPA4 HSPA5 HSPB6 HSPB7 HSPBP1 HSPD1 HSPH1 HTR1E ICAM1 ICMT IDH2 IDO1 IER5 IER5L IFI6 IFNA21 IFT27 IFT56 IGF2BP2 IGF2BP3 IGFBP3 IGIP IGSF8 IKBIP IL11RA IL13RA2 IL17RC IL17REL IL1A IL1RAP IL1RAPL1 IL32 IL33 ILDR1 ILF2 IMMP2L IMP4 ING4 INHBA INPP5A INPP5B INTS7 IP6K3 IQGAP1 IQGAP3 IRAG1 IRAK1 IRAK2 ISCU ISG15 ISG20L2 ITGA2 ITGA8 ITGA9 ITGB3BP ITGB8 ITIH5 ITM2A ITPR1 IWS1 IZUMO4 JAM2 JAM3 JMY JPH2 JUP KANK2 KANSL1L KAT2B KAT6B KBTBD12 KBTBD13 KBTBD2 KCNA2 KCNAB1 KCNE2 KCNH7 KCNJ15 KCNJ16 KCNK16 KCNK2 KCNK3 KCNMA1 KCNMB1 KCNMB2 KCTD8 KDELR1 KDELR2 KDELR3 KDM1A KHSRP KIAA0232 KIAA0513 KIAA1191 KIF11 KIF14 KIF15 KIF18A KIF19 KIF20A KIF20B KIF22 KIF23 KIF26B KIF2C KIF4A KIFC1 KIT KL KLF12 KLF15 KLF16 KLF5 KLF8 KLF9 KLHDC1 KLHDC2 KLHL22 KLHL3 KLHL33 KLHL34 KLK6 KLK7 KPNB1 KRABD3 KRT15 KRT18 KRT6B KRT80 KRTAP11-1 KRTAP13-3 KY LAD1 LAMA2 LAMB1 LAMB3 LAMC2 LAMP1 LAMTOR2 LAP3 LAPTM4B LDB3 LDHA LDOC1 LEO1 LEPR LGI1 LGI4 LIAS LIF LIFR LILRB4 LIMCH1 LIMS2 LIN9 LIPF LIPG LMF1 LMNB1 LMNB2 LMOD1 LONRF2 LOX LOXL2 LPCAT1 LRFN4 LRIG1 LRP1B LRP8 LRR1 LRRC4 LRRC42 LRRC7 LRRC8E LRRCC1 LRRTM1 LSM12 LSM2 LSM4 LSM5 LSM7 LTBP4 LTC4S LXN LY6E LYAR LYPLA1 M6PR MAB21L1 MACC1 MAD2L1 MAF MAGEE1 MAGI1 MAGI2 MAGI3 MAGOHB MAGT1 MAL MAL2 MAMDC2 MAN2C1 MAOA MAP3K7 MAP6 MAP7 MAPK10 MARVELD3 MASTL MAZ MBD5 MBIP MBOAT7 MCC MCM10 MCM3 MCM4 MCM6 MCM7 MCM8 MDFI MDH1B MDK ME3 MED1 MED30 MELK MEN1 METTL24 METTL2A MEX3A MFAP2 MFAP4 MFN2 MFSD1 MIMS1 MIS18A MIX23 MIXL1 MKI67 MMP1 MMP10 MMP11 MMP12 MMP14 MMP3 MMP7 MMP9 MMRN1 MMS22L MND1 MOB2 MOB3C MOCS1 MORC3 MORC4 MORF4L2 MOSPD1 MPZ MPZL1 MREG MRM1 MRPL14 MRPL3 MRPL36 MRPL37 MRPL47 MRPS30 MRPS35 MS4A2 MSH2 MSI2 MSLN MSR1 MSX2 MT1M MT3 MTBP MTCH2 MTDH MTHFD1 MTHFD1L MTHFD2 MTIF2 MTUS1 MXRA5 MYBL2 MYEOV MYH11 MYH3 MYL12A MYL12B MYO1B MYOC MYOCD MYOT MYRIP MZT1 NAA15 NAA20 NAA25 NAA50 NAALAD2 NABP2 NANP NAP1L2 NAP1L3 NAP1L5 NAT10 NBEA NBN NBPF3 NCAPD2 NCAPG NCAPG2 NCAPH NCBP1 NCBP2 NCEH1 NCF2 NCOA1 NDC80 NDRG2 NDRG3 NDUFS4 NDUFS6 NEB NEGR1 NEIL3 NEK1 NEK2 NETO2 NEXN NFASC NFE2L3 NFIA NFIC NFKBIE NIP7 NIPA2 NIPSNAP3B NISCH NKAPL NKD2 NKX2-3 NLGN4X NMB NMI NMT1 NMT2 NMU NNT NOC2L NOC3L NOL11 NOLC1 NOM1 NONO NOP16 NOVA1 NOX4 NPAS4 NPM1 NPM3 NPR1 NPTX1 NR2C2AP NR2E3 NR3C2 NR6A1 NRARP NRXN1 NSDHL NSFL1C NSMCE4A NT5DC2 NTN1 NTN4 NUCLEOLIN NUDCD1 NUDT1 NUDT10 NUDT21 NUDT5 NUDT7 NUF2 NUFIP1 NUP107 NUP155 NUP188 NUP205 NUP37 NUP62CL NUP98 OAS3 ODF2 OIP5 OLA1 OLFML2B OLR1 OR13J1 OR1L1 OR1M1 OR2A14 OR2C1 OR2M7 OR2T27 OR2T6 OR4C3 OR4C6 OR4E2 OR4K1 OR4K2 OR4K5 OR4N2 OR4N5 OR4X1 OR51L1 OR51M1 OR52E2 OR52E8 OR52J3 OR52M1 OR56A5 OR5A2 OR5B21 OR5F1 OR5H6 OR5I1 OR5L1 OR5M10 OR5M3 OR5P2 OR6B2 OR7D4 OR8D4 OR9I1 ORC1 ORC2 ORC6 OSBPL1A OSBPL6 OSM OTUD4 OVOL1 OXCT1 OXTR P2RX6 P2RY12 P2RY14 P4HA3 PABIR1 PABPC1 PACRG PAFAH1B3 PAICS PAIP2B PAK1IP1 PAK3 PALB2 PAMR1 PANK2 PANX1 PAQR4 PARP1 PARPBP PBK PBXIP1 PCCA PCDH19 PCDH9 PCNA PCP4L1 PCSK2 PCSK9 PDCD10 PDCD2 PDCD2L PDCD5 PDCD6 PDCL PDE1A PDE2A PDE4D PDE7B PDGFD PDIA6 PDILT PDK4 PDPN PDRG1 PDZD11 PDZD4 PDZD8 PEBP4 PER1 PER3 PERP PES1 PFDN2 PFKP PGAM5 PGF PGM2L1 PGM5 PGR PHC1 PHF1 PHF14 PHF19 PHF6 PHKB PHLDA2 PHYH PHYHD1 PI16 PI3 PI4KA PIGT PIGU PIGW PIK3AP1 PIK3CB PJA2 PKDCC PKDREJ PKHD1L1 PKLR PKMYT1 PKNOX2 PLA2G15 PLA2G7 PLAU PLAUR PLBD1 PLCE1 PLCL1 PLCXD3 PLD5 PLEK2 PLEKHH3 PLEKHM3 PLIN5 PLK4 PLOD1 PLOD3 PLP2 PLSCR1 PLXNA1 PM20D1 PMAIP1 PMEPA1 PMPCA PNCK PNO1 PNPLA7 PNPT1 POC1A PODXL POFUT1 POLA1 POLD1 POLD2 POLE2 POLK POLQ POLR1A POLR1B POLR2G POLR2J POLR3G POLR3K POMP POP1 POP7 POPDC1 POU6F1 PPA1 PPARGC1B PPAT PPIB PPIL1 PPM1E PPM1G PPP1CA PPP1R12B PPP1R12C PPP1R13B PPP1R13L PPP1R1B PPP1R3B PPP1R3C PPP2R2A PPP2R3A PPP3CB PPP4C PPP4R2 PPP4R4 PRCC PRCD PRDM16 PRDM5 PRIMA1 PRKACB PRKAG2 PRKAR2B PRKCB PRKCE PRKCSH PRKDC PRKX PROSER1 PRPF19 PRPF4 PRPF40A PRPF40B PRPH PRR11 PRR5L PRRC2C PRTG PRX PSAT1 PSD PSMA4 PSMA7 PSMB1 PSMB2 PSMB3 PSMB4 PSMB7 PSMB8 PSMB9 PSMC3IP PSMC4 PSMD1 PSMD11 PSMD13 PSMD14 PSMD2 PSMD3 PSMD8 PSME3 PSMG1 PSMG3 PTBP1 PTBP2 PTBP3 PTCHD1 PTDSS1 PTGER2 PTGER3 PTK7 PTPN13 PTPN21 PTPRM PTPRS PTRH2 PUF60 PURA PURG PUS1 PUS7 PVR PXK PYCARD PYGM QPCT QRICH1 QSER1 R3HDM1 RAB22A RAB27A RAB2B RAB3D RAB7A RABIF RAC1 RACGAP1 RAD18 RAD21 RAD51AP1 RAE1 RAF1 RALA RALY RAN RANBP1 RANBP3L RANGAP1 RAP1A RAP2A RAPGEF3 RAPGEF4 RARB RARRES1 RASAL2 RB1 RBBP8 RBL2 RBM14 RBM24 RBM41 RBPMS2 RCC1 RCC2 RCE1 RDH12 RDM1 RECQL4 REEP1 REEP4 RERGL REV3L REXO4 RFC2 RFC3 RFC4 RFC5 RFWD3 RGMA RGS9 RHOXF1 RHPN1 RHPN2 RIC3 RIF1 RIMBP2 RIMS2 RING1 RIOK1 RIPK2 RLIM RMI2 RMND1 RMND5A RNASE8 RND3 RNF11 RNF112 RNF114 RNF149 RNF150 RNF180 RNF185 RNF24 RNF6 RNGTT RNLS RNPEP RNPS1 ROR1 RORB RP1 RP2 RPGRIP1L RPL12 RPL19 RPL26L1 RPL35 RPL39 RPL4 RPL8 RPN1 RPN2 RPP40 RPRD1B RPS14 RPS18 RPS19 RPS21 RPS27A RPS3 RPS5 RPS6KA2 RPS6KA5 RPS7 RRAGB RRM1 RRP12 RRP15 RRP1B RRP36 RRP9 RSPO1 RSPO2 RTKN RTKN2 RTL1 RUFY2 RUFY3 RUSC1 RUVBL1 RUVBL2 RXFP1 RXFP3 RYR2 RYR3 S100A10 S100A11 S100A16 S100A2 S100A6 S100A9 SAA1 SAC3D1 SACK1H SALL4 SAPCD2 SART3 SAT2 SAXO4 SBSPON SCAMP3 SCAMP4 SCARA5 SCG3 SCN2B SCN3B SCN4B SCN7A SCNN1B SCNN1G SCPEP1 SCTR SCUBE1 SCUBE2 SDE2 SDF2 SDHD SDK2 SDS SEC11A SEC14L5 SEC61G SECISBP2L SEH1L SELENBP1 SEMA3D SEMA3E SEMA5A SEMA6C SEMA6D SEMG1 SENP7 SERPINA5 SERPINB5 SERPINE1 SERPINH1 SERPINI1 SERTM1 SET SETBP1 SF3B3 SFN SFPQ SFRP1 SFT2D1 SFT2D2 SFTA2 SFXN1 SGCA SGPL1 SGSH SGSM1 SGSM2 SH2B1 SH3BGRL SH3GL2 SHCBP1 SHISA9 SHQ1 SIDT2 SIK2 SIK3 SIRT3 SIRT4 SKA1 SKA3 SKP2 SLBP SLC10A3 SLC12A7 SLC14A2 SLC16A12 SLC16A3 SLC17A5 SLC18A2 SLC1A2 SLC1A5 SLC20A1 SLC22A17 SLC24A4 SLC25A15 SLC25A22 SLC25A36 SLC25A4 SLC25A42 SLC26A5 SLC26A7 SLC28A3 SLC2A1 SLC2A12 SLC2A4 SLC35A2 SLC35F2 SLC35G6 SLC38A3 SLC39A6 SLC3A2 SLC41A1 SLC44A1 SLC52A2 SLC5A5 SLC5A6 SLC5A7 SLC6A16 SLC7A1 SLC7A3 SLC9A9 SLCO4A1 SMARCA2 SMARCC2 SMARCD3 SMC1A SMC2 SMC6 SMG6 SMG7 SMNDC1 SMOX SMS SND1 SNPH SNRPA SNRPB2 SNRPD1 SNRPD2 SNRPD3 SNRPF SNRPG SNTA1 SNX5 SNX8 SOBP SORCS3 SOS2 SOSTDC1 SOX4 SOX9 SPAG16 SPARCL1 SPATA20 SPATA6 SPC24 SPC25 SPIN4 SPINK2 SPINT2 SPMIP4 SPP1 SPRTN SPRY4 SPRYD3 SPTLC1 SQLE SRD5A1 SRD5A3 SRM SRPK1 SRPRB SRPX2 SRRT SRSF5 SSBP2 SSRP1 SST SSX2IP ST14 ST3GAL3 ST6GALNAC6 ST8SIA1 STAT1 STEAP1 STH STIL STIM1 STIP1 STK32B STMN2 STOX2 STT3A STX12 STX6 SUCLG2 SUCNR1 SULF2 SULT2B1 SUOX SUSD4 SUV39H2 SUZ12 SYN2 SYNCRIP SYNE1 SYNGR1 SYNGR2 SYNPO2 SYP SYPL2 SYT9 TAAR9 TACC3 TACR1 TACSTD2 TADA2B TAP1 TAPBP TARS2 TAS2R60 TBL1XR1 TBL2 TCEA2 TCEAL2 TCEAL3 TCTN3 TDRD10 TEAD4 TECR TEF TEX10 TFB2M TFDP1 TFRC TGIF1 THAP7 THOC2 THRB THSD4 THY1 TIAL1 TIMELESS TIMM10 TIMM17A TIMM23 TIMM8A TIMP1 TK1 TKT TKTL2 TLCD1 TLE4 TLK1 TM4SF1 TM9SF2 TM9SF4 TMC7 TMED3 TMED9 TMEFF2 TMEM100 TMEM108 TMEM147 TMEM158 TMEM161B TMEM165 TMEM178A TMEM198 TMEM209 TMEM216 TMEM220 TMEM223 TMEM232 TMEM25 TMEM33 TMEM38B TMEM44 TMEM50B TMEM60 TMEM62 TMEM69 TMEM80 TMEM87A TMOD1 TMPO TMPRSS4 TMSB10 TMT1A TMT1B TMTC1 TMTC2 TNFAIP3 TNFRSF10A TNFRSF11B TNFRSF12A TNFSF15 TNFSF9 TNNT1 TNRC6A TOM1L2 TOMM34 TOMM40 TONSL TOP1 TOP1MT TOP2A TOPBP1 TOR1B TOX TP53BP2 TP53RK TPCN2 TPD52L2 TPD52L3 TPGS2 TPI1 TPM3 TPM4 TPO TPX2 TRAF2 TRAF7 TRAM1 TRAM1L1 TRAP1 TRAPPC11 TRAPPC6B TREM1 TREM2 TRIAP1 TRIB3 TRIM23 TRIM28 TRIM29 TRIM3 TRIM50 TRIM68 TRIM8 TRIM9 TRIP13 TRMT5 TRMT6 TRNAU1AP TROAP TRUB2 TSLP TSN TTBK2 TTC28 TTC33 TTF2 TTK TTLL11 TTLL4 TTLL7 TTPAL TTYH3 TUBA1C TUBB4B TUBG1 TUBG2 TWF1 TXN TXNDC9 TXNIP TXNRD2 TYMP TYROBP U2SURP UBA1 UBAP2 UBE2A UBE2C UBE2D1 UBE2G2 UBE2Q1 UBE2QL1 UBE2S UBE2T UBE2Z UBE3A UBFD1 UBL3 UBQLNL UCHL5 UFSP2 UGGT1 UHRF1 ULBP3 ULK1 UMPS UNC93B1 URB2 URM1 USE1 USP1 USP16 USP25 USP39 USP42 USP47 USP51 USP6NL UTP15 UTP18 UTP20 UTRN UVSSA UXS1 VAMP1 VCL VIPR2 VKORC1L1 VMA21 VMO1 VPS13D VPS39 VPS4A VRK1 VRK2 VSTM2A VTA1 VWC2 WASF3 WDHD1 WDPCP WDR12 WDR17 WDR18 WDR3 WDR43 WDR46 WDR5 WDR6 WDR7 WDR75 WDR76 WDTC1 WFDC1 WFS1 WLS WNT2 WNT5A WRNIP1 WT1 WTAP XKR4 XPA XPO1 XPO5 XPO6 XPOT XRCC2 XRN2 XXYLT1 XYLT2 YEATS2 YEATS4 YIF1A YIF1B YKT6 YPEL1 YTHDF1 YTHDF2 YWHAB YWHAE YWHAG ZBTB16 ZBTB33 ZBTB40 ZC3H10 ZC3H6 ZC3HAV1L ZCCHC24 ZDBF2 ZDHHC9 ZER1 ZFAND2A ZFP3 ZFP64 ZFYVE1 ZFYVE9 ZIC2 ZIC5 ZKSCAN3 ZMAT5 ZMIZ1 ZNF132 ZNF14 ZNF165 ZNF25 ZNF287 ZNF326 ZNF367 ZNF382 ZNF395 ZNF425 ZNF43 ZNF441 ZNF454 ZNF469 ZNF471 ZNF483 ZNF491 ZNF500 ZNF501 ZNF536 ZNF546 ZNF562 ZNF569 ZNF570 ZNF582 ZNF583 ZNF595 ZNF641 ZNF662 ZNF671 ZNF676 ZNF677 ZNF688 ZNF76 ZNF77 ZNF784 ZNF791 ZNF793 ZNF829 ZNF835 ZNF844 ZNF846 ZNFX1 ZP3 ZSCAN18 ZSCAN20 ZSWIM6 ZWILCH ZWINT ZYG11B
Column: jciinsight-10-174264-s248.xlsx-Table_S4b-Table_S4b_Differential_genes_in_non-PDAC_gastrointestinal_GI_cancers; jciinsight-10-174264-s248.xlsx-Table_S4b-Unnamed_6

Genes (992): ABCC1 ABI1 ABRACL ABTB2 ACBD3 ACOT9 ACP6 ACTL6A ACTN1 ACTR3 ACVR1 ADAM17 ADAM8 ADAM9 ADAMTS12 ADAMTS6 ADAR ADAT1 ADM ADSS2 AFG2A AGFG1 AGPAT4 AGPS AHR AHSA1 ALDOA ALPK2 ALS2 AMIGO2 ANKLE2 ANKRD10 ANKRD22 ANKRD27 ANLN ANP32E ANTXR1 ANXA1 ANXA2 ANXA5 AP1S3 AP2B1 AP2M1 AP3M2 APAF1 APBB2 AREG ARHGAP11A ARL4C ARL6IP1 ARL6IP6 ARL8B ARMC9 ARPC1B ARPC2 ARPC3 ARPC5 ARPC5L ASAP1 ASPH ASPM ATAD2 ATG7 ATIC ATP11A ATP2A2 ATP2C1 ATP6V1E1 AURKA B4GALT5 BACE2 BAIAP2L1 BAK1 BARD1 BAX BAZ1A BCL2L1 BGN BICD1 BIK BLM BLVRA BLZF1 BMAL2 BMP4 BORA BPGM BRCA1 BRCA2 BRIP1 BROX BTN2A2 BUB1 BUB1B BUB3 BUD31 BZW1 BZW2 C14orf119 C1GALT1 C2CD3 C4BPB C5orf34 CA9 CALD1 CALHM5 CALU CAMSAP1 CAMSAP2 CAP1 CAPG CAPRIN1 CARD6 CASK CASP3 CBFB CBX1 CBX3 CCL20 CCN4 CCNA2 CCNB1 CCNB2 CCNE1 CCT5 CD276 CD47 CD55 CD58 CDC123 CDC20 CDC23 CDC25B CDC25C CDC42SE1 CDC6 CDC7 CDC73 CDCA2 CDCA4 CDCA7 CDCA8 CDCP1 CDH11 CDH13 CDH3 CDK1 CDK2 CDK7 CDKN3 CDR2L CDYL CDYL2 CEACAM6 CELSR1 CEMIP CENPE CENPF CENPI CENPK CENPL CENPN CENPU CENPW CEP135 CEP55 CEP72 CEP97 CERS5 CETN2 CHEK1 CHML CHSY3 CIAPIN1 CIP2A CKAP2 CKAP2L CKAP5 CKS1B CKS2 CLDN12 CLDN2 CLDN4 CLEC4A CLIC1 CLTC CMTM6 CNIH4 CNOT6 COL10A1 COL11A1 COL12A1 COL16A1 COL1A1 COL3A1 COL4A1 COL4A2 COL5A1 COL5A2 COL6A3 COL7A1 COL8A1 COLGALT1 COPS7A CORO1C CPAP CPD CPOX CPSF3 CRABP2 CSGALNACT2 CST1 CSTB CSTF2 CTHRC1 CTNNBL1 CTSC CTSK CTSV CTTN CXCL10 CXCL16 CXCL5 CXCL8 CXorf38 CYB5B CYB5R2 CYRIB DAGLB DARS2 DBF4 DBN1 DCBLD1 DCP2 DDX39A DDX41 DEPDC1 DEPDC1B DGKH DHCR7 DHFR DHX35 DHX8 DIAPH1 DIAPH3 DIO2 DIP2B DIS3 DKK1 DKK3 DLG5 DLGAP5 DMBT1 DNAAF11 DNAJC9 DNM1L DNMT1 DNTTIP1 DOCK9 DPP3 DPY19L1 DR1 DRAM1 DSCC1 DSG3 DSN1 DTL DTX3L DTYMK DUOX1 DUOX2 DUS4L DUSP11 DUSP7 DYNLL1 DYNLT1 DYNLT3 E2F3 E2F7 E2F8 EBP ECT2 EDNRA EFNA1 EFNA4 EFR3A EGFL6 EHF EIF4A3 EIF5A2 EIF6 EIPR1 ELK3 ELOC EMG1 ENO1 EPHX4 EPPK1 EPSTI1 ERCC3 ERCC6L EREG ERI1 ERMP1 ESM1 EZH2 F2R F5 FADD FAM111A FAM81A FAM91A1 FANCA FANCD2 FANCI FAP FAT1 FBXL2 FBXO45 FDPS FERMT1 FGD6 FHL2 FIGNL1 FIRRM FKBP14 FKBP9 FMNL2 FMR1 FNDC1 FNDC3B FOXM1 FOXQ1 FRMD5 FSAF1 FSCN1 FTL FUT2 FUT8 FXYD5 GAD1 GALNT10 GALNT6 GAPDH GART GBP2 GBP5 GDI1 GEMIN2 GFUS GINS1 GINS3 GJB3 GLA GNA15 GNAI2 GNAI3 GNS GPATCH2 GPCPD1 GPR107 GPR137B GPR35 GPR68 GPRC5A GPSM2 GPX1 GPX2 GPX8 GREM1 GRHL1 GRP GSDME GSK3B GSTO1 GTF2E1 GTF2H3 GTF2IRD1 H2BC21 HAUS8 HAVCR2 HDAC1 HDGF HDIP1 HELLS HENMT1 HILPDA HIP1 HKDC1 HMGB2 HMGCR HMGCS1 HMGN4 HMGXB4 HMMR HOXA13 HOXB7 HOXB9 HOXC9 HPS3 HPS4 HS3ST1 HSP90AA1 HTATIP2 HTRA3 ICAM1 IFI35 IFI44 IFI6 IFIT3 IFT56 IGF2BP2 IGF2BP3 IGFBP3 IGFBP7 IK IL1A IL2RA INPP5F INTS2 IQCE IRAK2 ISG15 ISG20L2 ITGA11 ITGA2 ITGA5 ITGA6 ITGAV ITGB1 ITGB5 ITGBL1 IVNS1ABP IWS1 JPT1 JRKL JUP KCNE3 KDELR3 KDM3A KDM5B KHDC4 KHDRBS1 KIAA0930 KIF11 KIF14 KIF15 KIF18A KIF20A KIF23 KIF26B KIF2C KIF4A KLF7 KLK10 KLK6 KLK7 KNSTRN KNTC1 KPNA1 KPNA2 KPNA3 KRT15 KRT18 KRT23 KRT6B KRT7 LACTB2 LAD1 LAMA3 LAMA4 LAMB3 LAMC1 LAMC2 LAYN LCN2 LDHA LEF1 LEO1 LETM2 LGALS1 LGR5 LIF LIPG LMNB1 LMNB2 LOX LOXL1 LOXL2 LPCAT1 LPCAT2 LRCH1 LRP10 LRP8 LRRC15 LRRC8A LSM8 LYN LYZ M6PR MACC1 MAD2L1 MAGED2 MAL2 MANBAL MAP4K4 MAP7D1 MASTL MATN3 MCM10 MCM2 MCM3 MCM4 MCM6 MCM8 MDK MED1 MED12 MELK MET METTL8 MFAP2 MFGE8 MFSD6 MKI67 MLKL MMP1 MMP11 MMP12 MMP14 MMP7 MMP9 MNAT1 MND1 MOCOS MOSPD1 MOSPD2 MPHOSPH6 MPZL1 MREG MRGBP MRPS35 MSH2 MSLN MSMO1 MSX2 MTBP MTFR2 MUC13 MX2 MYEOV MYL12A NAB1 NAP1L4 NARF NBEAL2 NCAPD2 NCAPG NCAPG2 NCAPH NCBP2 NCEH1 NCF2 NCOA3 NDC1 NDC80 NDE1 NEDD1 NEIL3 NEK2 NEK6 NETO2 NFE2L3 NHS NIF3L1 NKIRAS2 NMI NMT1 NMU NOD2 NOX4 NPC1 NQO1 NRIP3 NSDHL NSUN2 NT5DC2 NUAK1 NUB1 NUF2 NUP107 NUP155 NUP205 NUP37 NUP62CL NUP85 NUP93 NUSAP1 OAS2 OAS3 OCIAD2 ODAM OGFOD1 OIP5 OLFML2B OLR1 ORC2 ORMDL2 OSBPL10 OSBPL3 OSBPL8 OSGIN2 OSMR OTUD6B OTULIN PABPC1 PAFAH1B2 PAICS PAK2 PALB2 PANX1 PARN PARP9 PARPBP PATL1 PBK PBX4 PCDHB14 PCLAF PCNA PDCD10 PDE10A PDPN PDZK1IP1 PEA15 PERP PFKP PGK1 PGM2 PGM2L1 PHF14 PHF19 PHLDA2 PHTF2 PI3 PIAS3 PIEZO1 PIK3C2B PJA1 PKIA PKM PLA2G15 PLA2G7 PLAG1 PLAU PLAUR PLBD1 PLIN3 PLK4 PLOD3 PLS3 PLXDC1 PLXNA1 PLXNA3 PLXNC1 PMAIP1 PMEPA1 PML POC1B POGLUT2 POLB POLE2 POLQ POLR1F POLR2G PON2 PPFIA1 PPIC PPME1 PPP1R13L PPP4C PPP4R1 PRC1 PRDX1 PRIM2 PRKCI PRPF40A PRRC2C PRRG1 PRRX1 PSMA1 PSMA3 PSMA4 PSMA5 PSMB3 PSMB8 PSMB9 PSMC4 PSMD1 PSMD11 PSMD14 PSMD2 PSMD4 PSMD7 PSMD8 PSMG3 PSPC1 PSRC1 PTBP3 PTGES PTGES3 PTHLH PTK7 PTPN12 PTTG1 PXDN PYGB RAB22A RAB31 RAB3GAP2 RAC1 RACGAP1 RAD18 RAD21 RAD51 RAD51AP1 RAD54B RAD54L RAE1 RAI14 RALA RASA1 RASAL2 RBBP5 RBBP8 RBM12B RBM41 RBM8A RCC2 RCN1 REEP4 RELB REXO2 RFX5 RGS16 RHBDF1 RHNO1 RHPN2 RIF1 RIPK2 RLIM RNF149 RNF24 RNF25 RNMT ROBO1 RP2 RPA3 RPE RPGRIP1L RPL39L RPN1 RRM2 RTKN2 S100A11 S100A16 S100A2 S100A4 S100A6 S100P SACK1D SACK1H SAE1 SBNO2 SCCPDH SEPTIN9 SERPINB5 SERPINH1 SESTD1 SFN SFR1 SFT2D2 SFTA2 SFXN3 SGIP1 SHCBP1 SHISA2 SHISA5 SIM2 SINHCAF SKIL SLAMF8 SLC12A2 SLC12A7 SLC15A4 SLC16A6 SLC22A15 SLC22A3 SLC2A1 SLC2A3 SLC35A2 SLC35F2 SLC38A6 SLC39A1 SLC39A10 SLC4A11 SLC6A1 SLC6A14 SLC6A6 SLC7A11 SLC9A6 SLC9B2 SLCO4A1 SMARCA4 SMC2 SMC4 SMC6 SMS SMYD3 SNAPC1 SNRPA SNRPB SNRPD1 SNRPG SNX27 SORD SOX4 SPAG5 SPARC SPAST SPC25 SPDL1 SPIN4 SPOCK1 SPRY4 SQLE SRD5A3 SRGAP2 SRPX2 STAT1 STC1 STEAP1 STIL STK24 STK3 STK38L STMN1 STRIP2 STX4 STX6 SUCNR1 SULF1 SULF2 SULT1C2 SYT11 TACC3 TAF1A TAGLN2 TALDO1 TAP1 TAP2 TAPBP TAX1BP1 TBCB TBK1 TBL1XR1 TBX19 TCN1 TDRKH TEAD3 TES TFAP2A TFRC TGFB2 TGFBI TGFBR1 TGIF1 THBS2 THY1 TIMELESS TIMM17A TIMP1 TLCD1 TM2D2 TM4SF1 TMC5 TMC7 TMCC1 TMEM123 TMEM154 TMEM182 TMEM184B TMEM43 TMEM62 TMEM92 TMPRSS3 TMSB10 TMTC3 TNFAIP6 TNFRSF10A TNFRSF11B TNFSF11 TNFSF15 TNFSF4 TNS4 TOP2A TOP6BL TOPBP1 TOR1B TOX3 TP53BP2 TPD52L2 TPI1 TPM4 TPX2 TREM1 TRIB2 TRIM16 TRIM29 TRIM31 TRIM59 TRIO TRIP13 TSG101 TSN TSPAN5 TTC9 TTF2 TTK TTYH3 TUBA1C TUBA4A TUBB TUFT1 TULP3 TWF2 TWIST1 TXN TXNDC9 TXNRD1 TYMS UBA1 UBA6 UBAC2 UBAP2L UBE2A UBE2C UBE2D1 UBE2I UBE2K UBE2S UBE2T UBE2Z UBR5 USP14 USP18 USP6NL UTP25 UTP6 UXS1 VANGL1 VCAN VKORC1L1 VRK1 VSNL1 WDHD1 WDR12 WDR26 WNT5A XPO1 XPO6 XRCC4 XRCC5 YAP1 YTHDF1 YWHAB YWHAZ ZC3HAV1L ZCCHC9 ZDHHC13 ZDHHC20 ZDHHC3 ZMPSTE24 ZMYM1 ZNF207 ZNF217 ZNF230 ZNF267 ZNF532 ZNFX1 ZWILCH ZWINT
Column: jciinsight-10-174264-s248.xlsx-Table_S4c-Table_S4c_Consistent_genes_expressed_exclusively_in_PDAC_or_commonly_overlapping_with_other_gastrointestinal_GI_cancer_expression_pattern

Genes (340): ABCC3 ABCG1 ABHD17C ABLIM3 ABR ACER3 ACSL5 ADAM28 ADAMTSL4 ADCY7 AGR3 ANTXR2 ANXA10 ANXA11 AOC1 APLP2 APOBEC3C ARF6 ARHGAP21 ARHGAP42 ARHGDIB ARL14 ATP2C2 ATP6V0D2 AXL B2M B3GNT5 B4GALT4 BASP1 BCAR3 BCL2L15 BCLAF3 BHLHE41 BPNT1 C19orf33 CAB39 CALML4 CAMK2G CAMK2N1 CAPN2 CAPN5 CAPN9 CAPZB CASP10 CAST CCDC146 CCDC68 CCL13 CD2AP CD300A CD9 CDC42BPA CDH17 CDH2 CDKN2B CEACAM1 CGN CHMP1B CLDN23 CLEC7A CLIP4 CLRN3 CLTB CNNM4 COXFA4L3 CP CPA6 CPNE8 CRACD CTDSPL CTSD CTSS CTTNBP2NL CYP2C18 CYP2C9 CYTH1 DAPP1 DDAH2 DDX60 DHRS9 DLG1 DNAH2 DNM2 DOCK5 DOK4 DST DTX4 DUSP6 DYNC2I1 ECM1 EDIL3 EFHC2 EFNA5 ELF3 ELF4 ELOVL6 EMB EMP3 ENDOD1 EPS8 EPS8L2 ERBB2 ETHE1 ETNK1 EXOC6B EXPH5 EYA2 F3 FA2H FABP3 FAM114A1 FAM3D FAR2 FAS FBXO32 FBXO34 FCHO2 FERMT3 FGFBP1 FOXF2 FRK FRYL FXYD3 GALNT3 GATA3 GDA GDPD3 GLI3 GMIP GNE GNPTAB GRAMD2B GYS1 H2AC6 H2BC5 HEPH HHIP HOXB2 HOXB3 HPGD HSD17B6 HYCC2 ID1 ID3 IDS IFI16 IFI44L IL13RA1 IL18 IL1R2 IL2RG IL4R IRAG1 IRAK3 IRF6 IRF9 IST1 ITGA3 JOSD1 KCNJ2 KIF13B KITLG KLHL3 KLHL6 KRAS KRT19 KRT8 LGALS3 LGALS4 LGALS9 LIMA1 LIMK2 LIPH LPAR5 LPCAT4 LPP LRIG2 LRRFIP1 LTBP1 MALL MAP2K1 MAP3K2 MARCO MBIP MBOAT1 MBOAT2 MCU MGAT4B MGLL MICAL2 MLLT3 MMP28 MUC20 MUC4 MVP MXD1 MYD88 MYH9 MYL6 MYO1E MYO9A NAGA NCK1 NET1 NFE2L1 NLN NNMT NPR3 NR1I2 OAS1 OPN3 OSTF1 P2RY2 PCDH1 PCDH7 PCSK6 PCTP PDCD6IP PDGFC PDLIM5 PHACTR2 PLAC8 PLEC PLEKHA6 PLEKHA7 PLEKHB2 PLEKHM1 PLS1 PPL PPP3CA PRR15 PRRG4 PSD3 PSEN1 PTGER2 PTK6 PTPN22 PTPRH PTPRJ PTPRO PTPRR PTTG1IP RAB11A RABGAP1L RAC2 RALB RGS1 RGS10 RHBDL2 RHOC RIPK3 RMC1 RNASEL S100A14 SACK1B SAMD12 SAMD9 SANBR SAT1 SCIN SCNN1A SEC23A SERINC2 SH3KBP1 SH3PXD2A SHROOM3 SIPA1L2 SIRAL1 SKAP1 SKAP2 SLC16A1 SLC16A5 SLC1A1 SLC25A24 SLC35A1 SLC35C1 SLC44A2 SLC44A4 SLC5A3 SLC7A7 SLC9A1 SLC9A2 SLK SNAP23 SNX6 SOWAHC SP1 SP100 SPDEF SPECC1 SPINK5 SQOR ST6GALNAC1 STK38 STYK1 SYNC SYTL2 TANK TCF7L2 TFCP2L1 TGFA TGOLN2 TJP3 TMEM140 TMEM171 TMEM45B TMEM54 TMEM87B TMOD3 TMTC2 TNFAIP2 TNFSF10 TNIK TRAK1 TRANK1 TRIM14 TRIM22 TRIM38 TRPM4 TSPAN1 TSPAN3 TSPAN8 TTLL12 UEVLD UNC5B USH1C VAMP8 VASP VAV1 VCL VDR VILL VSIG2 WDR1 WFDC2 XYLT1 ZDHHC7 ZNF274 ZNF827 ZNRF1
Column: jciinsight-10-174264-s248.xlsx-Table_S4c-Unnamed_4

Genes (705): A1CF ABAT ABCA5 ABCA8 ABHD14B ACACB ACADL ACADM ACADS ACADSB ACADVL ACAT1 ACOX2 ACOX3 ACSM3 ACTL6B ACVR1B ACVR1C ADAMTS17 ADAMTSL3 ADCY5 ADCY9 ADHFE1 ADRA1A ADRA2B ADRB1 AFF1 AGER AGFG2 AHCYL1 AKAP7 AKAP9 AKR7A3 ALAD ALB ALDH1A1 ALDH1L1 ALDH3A2 ALDH5A1 ALDH6A1 ALDH9A1 ALKAL2 ALKBH7 ALPL AMBP AMHR2 ANAPC16 ANGPTL1 ANKRD46 ANKRD53 ANO5 ANPEP AOX1 APBB1 APC2 APLP1 AQP8 ARHGAP24 ARHGAP33 ARRB1 ARSL ARVCF ASB16 ASB8 ASPA ASTN2 ATG4A ATG4D ATMIN ATOH8 ATOSA ATP1A2 ATP1B2 ATP2A3 ATP4A ATP5F1D ATP5PF ATP8A1 ATPAF1 ATXN7 AUH BACH2 BAIAP3 BCKDHB BCKDK BCL2 BCL2L13 BEX1 BEX4 BKGD BNIP3 BTD BTG1 BTG2 C16orf89 C1orf115 C22orf39 C3orf18 C5 C6 C6orf120 C7 CA11 CA4 CA7 CABP1 CACHD1 CACNA2D2 CACNB2 CAMK1D CAMK2B CAND2 CAT CAVIN2 CBFA2T3 CBX7 CC2D1A CCDC110 CCDC149 CCDC25 CCDC28A CCDC69 CCDC85C CCKBR CD36 CDC42EP4 CDIP1 CDO1 CENPC CEP70 CERK CFD CFTR CHAD CHGA CHRD CHRNA4 CHST9 CIRBP CISH CITED2 CLDN5 CLN8 CLU CLUH CLYBL CNKSR2 CNOT6L CNTD1 CNTFR COBLL1 COLEC11 COX10 CPA2 CPEB3 CPEB4 CPQ CPT2 CRADD CRAT CRBN CRTC1 CRY2 CSF1 CTH CTSF CTSG CXCL12 CYB561D1 CYB5A CYB5D2 CYP1A2 CYP2E1 CYP4V2 DCAF11 DCXR DDC DECR1 DENND5B DHRS12 DIRAS3 DLG2 DLL1 DMAP1 DNAJB4 DNAJC12 DNAJC4 DNASE1L3 DPP10 DPP6 DPT DSCAML1 DUSP26 ECHDC2 ECI2 ECRG4 EDNRB EIF2AK3 EIF4E3 EIF4EBP2 ELAPOR1 ELAVL4 ELL2 ENPP1 ENTREP2 EPAS1 EPB41 EPB41L4B EPHX1 EPHX2 EPM2A EPOR ERBB4 ERN1 ESRRG ETFDH F10 F11 F8 FAAH FAM107A FAM114A2 FAM117A FAM135B FAM13A FAM149A FAM171A1 FBLN5 FBP2 FBXL17 FBXL3 FBXO21 FBXO25 FBXW4 FCN2 FCN3 FDX1 FGF10 FGFR1 FGL1 FIGN FLT3 FNDC3A FOXN3 FOXP2 FTCD FXYD1 GABARAP GABARAPL1 GADD45G GAMT GATM GC GCGR GCNT4 GFI1 GFRA1 GGT6 GGT7 GHR GHRL GIPC2 GKAP1 GLYAT GNG7 GNMT GPD1 GPHN GPM6A GPR155 GPR20 GPR27 GPS2 GPT GRAMD1C GRB14 GRIA4 GSTA1 GSTA3 GSTZ1 GYPC HAAO HADH HADHA HADHB HAGH HDHD2 HEBP1 HEPACAM2 HERPUD1 HEXD HGFAC HIF3A HINT2 HIPK2 HLF HMGCLL1 HOOK1 HSDL2 HSF4 HYI ID4 IDNK IFNLR1 IGFALS IL11RA IL6ST IMPA2 INPP5J INSR IP6K3 IQGAP2 IRAG2 ISOC1 ITIH4 ITIH5 ITSN2 JUN KANK3 KAT2B KAT6B KCNA2 KCNAB1 KCNJ16 KCNK16 KCNK3 KCNN2 KDM4C KIAA0513 KIF1C KIF26A KIF5C KL KLB KLF11 KLF15 KLF9 KLHDC2 KLK1 KLK15 KLKB1 KMT2D KRABD3 LAMC3 LGALS2 LGI4 LIFR LMBRD1 LMF1 LONRF2 LPA LRIG1 LRRC7 LRRN3 LYVE1 MACROD1 MADCAM1 MAGEE1 MAGI3 MAML3 MAN1A1 MAN2A1 MAOA MAP2K6 MARCHF8 MASP2 MAST3 MAT1A MBD1 MBP MCCC1 MED11 MED16 MEIS1 MIB2 MINDY1 MIXL1 MKNK1 MKNK2 MLXIP MLYCD MMRN1 MOB3C MOCS1 MPC1 MPI MPP7 MSRA MST1 MT1E MT1F MT1G MT1H MT1HL1 MT1M MT1X MT2A MT3 MTSS1 MTUS1 MXI1 MYBPC3 MYLIP MYOM1 MYRIP N4BP2L1 NAGLU NAP1L5 NCOA1 NDRG2 NDUFB1 NDUFS7 NEU4 NEXMIF NFIA NFIC NGFR NIBAN1 NMRK1 NMT2 NOSTRIN NOVA1 NPAS1 NPR1 NPY NR0B2 NR3C2 NR5A2 NSMCE4A NSUN6 NTN1 NTRK2 NUDT16 NUDT7 NUDT9 NXF1 OAF OGDHL OGN OLFM1 OTC P2RX1 P2RY1 PAK3 PAPSS2 PARM1 PBLD PBX1 PCCA PCCB PCDH9 PCK2 PCMTD1 PCP4L1 PDCD4 PDE2A PDE3B PDE8A PDE8B PDGFD PDIK1L PDK2 PDK4 PEBP4 PELI2 PGPEP1 PGRMC2 PHF7 PHYH PHYHD1 PI16 PID1 PIPOX PKNOX2 PLCL2 PLCXD3 PLD5 PLEKHH3 PLG PLPBP PM20D1 PNLIPRP2 PNPLA2 PNPLA7 POMT1 POU6F1 POU6F2 PPARA PPP1R1A PPP2R2D PPP6C PRADC1 PRDM11 PRDM16 PRIMA1 PRKAR2B PRKCQ PRODH2 PRX PRXL2A PTGER4 PTGR3 PTH1R PTPRS PURA PXMP2 PYROXD1 RAB3D RAMP3 RAP1GAP2 RASD1 RBM5 RBP1 RCAN2 RDH12 REEP1 REEP5 RETREG1 REV3L RGMA RGN RGS2 RIC3 RILP RIMBP2 RNASE1 RNF130 RNF167 RNF186 RORA RORC RPH3AL RSBN1 RUNDC3B RWDD2B RXRA RYR2 SARDH SAT2 SATB1 SAXO4 SCAP SCAPER SCARA5 SCARF1 SCD5 SCG3 SCMH1 SCN2B SCN4B SCN9A SCTR SCUBE1 SECISBP2 SEL1L SELENOP SEMA6A SEMA6C SEMA6D SERPINA5 SERPINA6 SETBP1 SETD1B SFRP1 SFRP5 SGK1 SGSH SGSM1 SGSM2 SH3YL1 SHISA9 SHPK SIDT2 SIRT3 SLC16A7 SLC17A4 SLC1A2 SLC22A17 SLC23A1 SLC25A20 SLC25A3 SLC25A34 SLC25A35 SLC25A38 SLC25A4 SLC25A42 SLC2A2 SLC35F1 SLC35G1 SLC37A4 SLC38A3 SLC38A4 SLC39A14 SLC39A5 SLC39A8 SLC3A1 SLC46A1 SLC4A4 SLC66A2 SLC6A16 SLC7A2 SLC7A8 SMAP1 SMDT1 SMPDL3B SNRK SNTA1 SOCS2 SORBS2 SORBS3 SOWAHA SPATA2L SPRYD3 SRPX SSBP2 SST ST6GALNAC6 STARD13 STEAP4 STK11 STOX2 STRADB STX8 SUCLG1 SYNE1 SYP TADA2B TBXA2R TCEA3 TCEAL2 TDRD10 TEF TENT5C TF TGFBR3 THAP7 THRB TMED6 TMEM131L TMEM192 TMEM198 TMEM220 TMEM25 TMEM61 TMEM72 TMOD1 TMT1A TNRC6A TOM1L2 TP53INP1 TPCN1 TPO TPRN TPSG1 TRIM50 TRIP11 TRPV6 TSPAN7 TSPYL1 TTC19 TTLL11 TTLL7 TXN2 UBE2G2 UBE2J1 UBL3 UBXN8 ULK1 USF2 USO1 USP16 USP2 USP30 USP51 UTRN VAMP2 VAV3 VIPR2 VPS51 WASF3 WDR37 WDR6 WDTC1 WNK2 YPEL1 ZBTB16 ZBTB40 ZC3H14 ZDBF2 ZER1 ZFP3 ZFYVE9 ZG16 ZNF33A ZNF395 ZNF415 ZNF483 ZNF688 ZNF704 ZNF747 ZNF76 ZNF835 ZSCAN18 ZSWIM5 ZZEF1
Column: jciinsight-10-174264-s248.xlsx-Table_S4c-Unnamed_8

Paper: PMC11949049 (part 3 of 12)
